Paper: PMC8477535 (part 20 of 25)
Gene lists read by software from the paper's tables and supplementary files (Rummagene). Names were converted to human gene symbols, whatever the organism studied; row order is not kept.

Column: 12943_2021_1419_MOESM16_ESM.xls-C0_TC-1-Unnamed_0; 12943_2021_1419_MOESM16_ESM.xls-C0_TC-1-Gene
Caption: the type-1-associated chemokines CXCL9 and CXCL10 in myeloid cells, fibroblasts and endothelial cells (Tables S14-S**15**)  Additional file 16: Table S15
Genes (430): ACTR3, ADA, AICDA, AKAP13, AKR1B1, ALOX5AP, ANAPC16, ANKRD44, ANP32B, ANXA1, ANXA11, AP1M1, APEX1, APOBEC3G, APP, AQP3, ARF5, ARL4A, ARL6IP4, ARL6IP5, ATF5, ATP5F1E, ATP5MK, ATP6V0B, ATP6V0C, ATP6V0E1, AZIN1, B2M, BAIAP3, BIRC3, BNIP3L, BTG1, BUD23, BZW2, C19orf53, C1GALT1, C1QBP, CALM1, CALR, CAMK4, CARD16, CCDC25, CCDC85B, CCL18, CCND3, CD27, CD3G, CD40LG, CD52, CD53, CD74, CD79A, CD82, CD9, CDHR3, CDO1, CFL1, CHN1, CHST12, CLIC1, CLPP, CNBP, COCH, COMMD6, CORO1B, COX17, COX5A, COX6A1, COX6B1, COX7A2, COX8A, CPNE2, CPSF6, CRIP1, CRYBG1, CST7, CSTB, CTLA4, CTSB, CTSC, CTSL, CXCL10, CXCL13, CXCR4, CYC1, CYLD, CYRIB, DDIT4, DDT, DECR1, DEK, DNPH1, DYNLL1, DYNLRB1, DYNLT1, EDF1, EEF1G, EIF1, EIF3E, EIF3F, EIF3H, EIF3L, EIF4G2, EIF4H, EIF5, EIF5A, ENO1, EPHX2, ETHE1, EVL, EWSR1, EZH2, FAU, FGFR1, FKBP11, FKBP5, FNTA, FTH1, FUS, FXYD1, FXYD5, FYB1, GABARAP, GABARAPL2, GADD45B, GADD45GIP1, GALNT2, GATA3, GIMAP4, GLUL, GNG5, GNLY, GRB2, GRSF1, GTF2I, GTF3A, GUK1, H1-0, H1-4, H2AZ2, HACD1, HCST, HIF1A, HILPDA, HLA-A, HMGN1, HNRNPA1, HNRNPC, HNRNPK, HNRNPU, HPGDS, HSP90AA1, HSP90AB1, HSPB1, HVCN1, ICAM3, ICOS, ID3, IDH2, IER2, IFITM2, IFITM3, IFT25, IGFBP4, IGFLR1, IL32, IL7R, IMPDH2, IQGAP1, ISG20, ITGB1, ITM2A, ITM2B, ITM2C, JTB, JUN, JUNB, KGD4, KIF22, KIR2DL1, KIR2DL3, KIR3DL2, KLHL42, KRT1, KRT10, KRT14, KRT16, KRT17, KRT6A, KRT7, KRTCAP2, KRTDAP, LAGE3, LAT, LGALS1, LGALS3, LIMD2, LMNB1, LMO4, LRRFIP1, LRRN3, LUC7L2, LY6D, LY6E, LYPLA1, MACROH2A1, MAF1, MAP1LC3B, MBP, MCM7, METTL26, MGST3, MICOS13, MIF, MPG, MRPL41, MRPL57, MRPS34, MRPS6, MT-ATP8, MT-CO1, MT-CO2, MT-CO3, MT-ND1, MT-ND3, MT2A, MTDH, MTHFD2, MX1, MYDGF, MYL12A, MYL6, MZT2A, MZT2B, N4BP2L2, NAP1L4, NBAS, NCOR1, NDFIP1, NDFIP2, NDUFA1, NDUFA11, NDUFA3, NDUFAF3, NDUFB11, NDUFC1, NDUFS6, NFKBIA, NIBAN1, NINJ1, NOP10, NPM1, NSD3, NT5C, NUCLEOLIN, OAZ1, OST4, PABPC1, PAGE5, PARP1, PBXIP1, PDAP1, PDCD1, PDIA3, PEX2, PFN1, PGLS, PHPT1, PIK3IP1, PKM, PLEK, PLP2, PNKD, PNN, PNRC1, POLD2, POLD4, POLR2L, PPIA, PPM1G, PPP1CC, PPP1R2, PPP4C, PRDM1, PRDX1, PRMT1, PSMA6, PSMB10, PSMB9, PSMD7, PSME2, PTHLH, PTMA, PTPN6, PTPRCAP, PYHIN1, PYURF, RAB2A, RAB4A, RABAC1, RALY, RANBP1, RBL2, RBM25, RBM3, RBMS1, RBMX, RCSD1, REEP5, RGS1, RNASEK, RNASET2, RNF213, RNPS1, ROMO1, RPL10A, RPL12, RPL13, RPL13A, RPL21, RPL27A, RPL28, RPL31, RPL39, RPL4, RPL7, RPL8, RPS18, RPS19, RPS2, RPS20, RPS26, RPS27L, RPS29, RPS6, RSL1D1, RSRP1, S100A10, S100A11, S100A2, S100A4, S100A6, S100A7, S100A8, S100A9, SARAF, SATB2, SCCPDH, SCML4, SEC61B, SELENOK, SEPHS2, SEPTIN1, SEPTIN6, SEPTIN9, SERF2, SERPINB4, SH2D2A, SH3BGRL3, SLA, SLAMF1, SLC25A3, SLC25A39, SMAP2, SOX4, SPCS1, SPINT2, SPNS1, SPOCK2, SQSTM1, SRGN, SRRT, SRSF5, STARD3NL, STAT3, STMN1, SUMO3, SUPT16H, SYNGR2, SYTL3, TAF15, TBCA, TCEA1, TCF7, THEM4, THRAP3, TIGIT, TIMP1, TLE5, TLK1, TMA7, TMEM123, TMEM256, TMEM258, TMEM50A, TMSB10, TNFRSF18, TNFRSF25, TNFSF8, TNIP3, TOMM5, TPI1, TPO, TRAT1, TRIO, TRMT112, TSC22D1, TSC22D3, TSHZ2, TSPO, TSTD1, TUBA1B, TUBA4A, TUBB, TXNIP, UBA2, UBC, UBE2I, UBL5, UBXN1, UGP2, UQCC2, UQCR10, UQCR11, UQCRC2, UQCRFS1, VIM, WAS, YBX1, ZFP36L1

Column: 12943_2021_1419_MOESM16_ESM.xls-C1_FB-1-Unnamed_0; 12943_2021_1419_MOESM16_ESM.xls-C1_FB-1-Gene
Caption: the type-1-associated chemokines CXCL9 and CXCL10 in myeloid cells, fibroblasts and endothelial cells (Tables S14-S**15**)  Additional file 16: Table S15
Genes (774): ABCA6, ABCA8, ABCC9, ACAA1, ACAP2, ACTB, ACTG1, ACTR3, ADGRD1, ADH1B, ADM, AGTRAP, AHNAK, AHR, AK1, AK3, AK4, ALDH16A1, ALDH2, ALG3, ANAPC11, ANGPTL2, ANGPTL4, ANKRD12, ANP32B, ANPEP, ANTXR1, ANXA1, ANXA11, ANXA6, AOX1, AP2S1, AP3S1, APCDD1, APOD, APOE, APP, APRT, AQP1, ARF4, ARF5, ARHGDIA, ARHGDIB, ARL6IP4, ARPC1B, ASS1, ATF5, ATF6B, ATOX1, ATP1A1, ATP5F1E, ATP5MC1, ATP5MC3, ATP5MF, ATP5MJ, ATP5MK, ATP5PD, ATP5PF, ATP6AP1, ATP6V0B, ATP6V0E1, AURKAIP1, B2M, BASP1, BATF3, BIRC3, BOLA3, BST2, BZW1, C11orf24, C11orf98, C12orf57, C1QTNF1, C1S, C1orf21, CALR, CALU, CAPNS1, CAV1, CCDC107, CCDC124, CCDC80, CCDC85B, CCL18, CCL19, CCL5, CCN1, CCN5, CCNI, CCT2, CCT5, CCT6A, CD151, CD248, CD3D, CD3E, CD47, CD52, CD59, CD63, CD74, CD82, CD9, CDK2AP1, CDK2AP2, CDKN1A, CEBPD, CENPX, CFL1, CH25H, CHCHD2, CHN1, CHRDL1, CIAO2B, CIB1, CIMAP1B, CIRBP, CISH, CKAP4, CLEC11A, CLEC2B, CLEC3B, CLIC1, CLIC4, CLSTN3, CNIH1, CNIH4, COL12A1, COL18A1, COL1A1, COL1A2, COL3A1, COL4A1, COL6A5, COPE, COPS6, COPS9, CORO1A, COX17, COX20, COX5A, COX5B, COX6A1, COX6B1, COX6C, COX7A1, COX7A2, COX7B, COX8A, COXFA4, CPE, CPXM1, CPZ, CRIP1, CRISPLD2, CRYAB, CST3, CSTB, CTHRC1, CTSB, CTSC, CTSF, CTSH, CTSK, CTSL, CTSS, CXCL12, CXCL13, CXCL14, CXCL2, CYB5A, CYCS, CYP19A1, CYP27A1, CYP7B1, DAD1, DBI, DBN1, DCN, DDIT4, DDOST, DDR2, DDT, DDX21, DEK, DHRS3, DKK2, DNAJB1, DNAJB11, DNAJC15, DNAJC4, DOK5, DPP7, DPT, DPYSL2, DST, DUT, DYNLL1, EDEM2, EEF1A1, EEF1B2, EEF2, EFEMP1, EIF1, EIF1AX, EIF3F, EIF3L, EIF4B, EIF4EBP1, ELF2, ELL2, ELOB, ELOC, ELOVL1, EMP3, ENO1, ENPP2, ENTPD1, ENY2, ERAP2, EXOSC4, F10, F13A1, F2R, FAM20C, FBLN1, FBN1, FGF7, FGL2, FHL1, FILIP1L, FKBP1A, FKBP2, FKBP5, FLT3LG, FN1, FNBP1, FOS, FRMD6, FSTL1, FSTL3, FTH1, FTL, FUNDC2, FUOM, FYB1, G6PC3, GADD45A, GADD45GIP1, GALNT15, GALNT2, GAPDH, GAS1, GBP1, GBP2, GEM, GFPT2, GGCT, GLDN, GLRX, GLUL, GNG5, GOLT1B, GPC3, GPNMB, GPX3, GRN, GSTO1, GSTP1, GTF2A2, GTF3A, GUK1, GYG1, H1-0, H1-10, H3-3B, H4C3, HBP1, HEBP1, HEXB, HIF1A, HIGD1A, HINT1, HINT2, HLA-A, HLA-B, HLA-C, HLA-DPA1, HLA-DPB1, HLA-DRA, HLA-DRB1, HLA-E, HLA-F, HM13, HMCN1, HMGN1, HNMT, HNRNPDL, HNRNPF, HOOK3, HP1BP3, HPGD, HS6ST1, HSBP1, HSD17B10, HSD3B7, HSP90B1, HSPA1A, HSPA1B, HSPA5, HSPD1, HSPE1, HSPH1, HTRA3, HYOU1, IFI27, IFI6, IFITM2, IFITM3, IGF1, IGFBP3, IGFBP4, IGFBP5, IGFBP6, IGFBP7, IKBIP, IL15RA, IL1R1, IL32, IL33R, IMP4, INSIG1, IRF1, ISCU, ISG15, ISLR, ITGA1, ITGA5, ITGB1BP1, ITIH5, ITM2B, ITM2C, JADE1, JPT1, JTB, JUN, JUNB, KDELR2, KDELR3, KRT1, KRT10, KRT16, KRT6A, KRTCAP2, LAMTOR2, LAMTOR5, LAP3, LAPTM5, LDHA, LGALS1, LGALS3BP, LGALS9, LIMD2, LMAN1, LMCD1, LRRC32, LRRC59, LRRN4CL, LSAMP, LSM7, LUM, MAN2A1, MANF, MAP1LC3A, MAP1LC3B, MAP3K8, MAPKAPK3, MARCHF3, MARCKS, MBNL1, MCTS1, MDH2, MDK, MEDAG, MEOX2, MESD, METRNL, METTL26, MFAP4, MFAP5, MFGE8, MGST1, MGST3, MIA3, MICOS10, MICOS13, MIF, MKKS, MOXD1, MPG, MRPL20, MRPL24, MRPL3, MRPL36, MRPL41, MRPL52, MRPS12, MRPS16, MRPS26, MRPS34, MSC, MT-ATP6, MT-CO1, MT-CO3, MT-ND1, MT-ND4, MT1A, MT1E, MT1F, MT1G, MT1M, MT1X, MT2A, MTCH2, MTHFD2, MTLN, MX1, MXRA5, MXRA8, MYCBP2, MYDGF, MYL12B, MYL6, MYL9, NAA38, NAAA, NACA, NAMPT, NCOA7, NCOR1, NDFIP1, NDUFA13, NDUFA6, NDUFAF3, NDUFB11, NDUFB2, NDUFB3, NDUFB6, NDUFB9, NDUFC2, NDUFS5, NDUFS6, NDUFV2, NEDD8, NFIA, NFIB, NFIL3, NFIX, NHP2, NIFK, NINJ1, NME1, NME2, NNMT, NOP10, NOP16, NOP53, NR4A1, NSD3, NT5C, NTMT1, NUB1, NUPR1, OPTN, ORMDL2, OST4, OSTC, PABPC1, PALLD, PAM16, PAPSS1, PARP14, PCSK1, PDCD5, PDGFD, PDIA3, PDIA4, PDPN, PERP, PFDN2, PFDN5, PFN1, PGK1, PGLS, PHACTR2, PHB1, PI16, PID1, PIK3R1, PKM, PLA2G2A, PLAAT4, PLAUR, PLEKHH2, PLEKHJ1, PLIN3, PLOD2, PLP2, PLPP1, PLSCR1, PLSCR4, PNISR, PODN, POLR2F, POLR2L, POMP, PPDPF, PPIA, PPIB, PPIC, PPP1CC, PRDX1, PRDX4, PRDX6, PRELID1, PRELP, PROCR, PRRX2, PSAP, PSMA7, PSMB3, PSMB8, PSMB9, PSMD8, PSMD9, PTGDS, PTGES, PTPRC, PTPRCAP, PTPRG, PTX3, PYURF, RAB31, RABAC1, RAC2, RACK1, RAN, RANBP1, RASD1, RBM8A, RBMS3, RBP5, RBX1, RCN1, RCN3, REEP5, RER1, RETREG1, REXO2, RGS16, RHOA, RHOB, RHOC, RNASEH2C, RNASET2, RNF115, RNH1, ROBO1, ROMO1, RPL13, RPL13A, RPL22L1, RPL24, RPL3, RPL30, RPL34, RPL35A, RPL36A, RPL37, RPL39, RPLP0, RPLP2, RPN1, RPN2, RPS14, RPS17, RPS2, RPS20, RPS27, RPS28, RPS29, RPS3A, RPS4X, RPS9, RRAGA, RRP9, RSU1, RTL8C, S100A10, S100A11, S100A16, S100A4, S100A6, SAR1A, SARAF, SAT1, SAV1, SCO2, SCPEP1, SEC13, SEC61A1, SEC61B, SEC61G, SELENOP, SELENOS, SELENOW, SERF2, SERPINE2, SERPING1, SERPINH1, SF3A2, SFRP1, SFRP2, SFT2D1, SH3BGRL, SH3BGRL3, SLC25A3, SLC25A5, SLC35B1, SLC38A2, SLC38A5, SLC39A14, SLC39A8, SLC66A3, SLFN5, SLIRP, SLIT2, SLPI, SMARCB1, SMIM12, SNRPA, SNRPB, SNRPD1, SNRPE, SNRPF, SNRPG, SNU13, SOD2, SOX4, SPARCL1, SPCS2, SPCS3, SPOCK1, SPON1, SPTBN1, SPTSSA, SQSTM1, SRA1, SRI, SRM, SRPRB, SRPX, SRSF2, SRSF3, SRSF5, SS18L2, SSPN, SSR1, SSR3, SSR4, STAT1, STAT2, STEAP1, STEAP2, STEAP4, STMN1, STMN3, STOM, STRAP, SVEP1, SYNE1, TAGLN2, TBCA, TBCB, TCF12, TCF4, TGFBI, TGFBR2, TGFBR3, THBS1, TIMM13, TIMM17A, TIMM8B, TIMP1, TKT, TMA7, TMBIM6, TMED10, TMED2, TMED9, TMEM119, TMEM120A, TMEM123, TMEM167A, TMEM176B, TMEM219, TMEM256, TMEM258, TMEM45A, TMEM50A, TMSB10, TMTC1, TNC, TNFAIP6, TNFRSF14, TNFSF10, TNFSF13B, TNRC6B, TNXB, TOMM5, TPI1, TPM1, TPM3, TPST1, TRAPPC5, TRIM22, TRMT112, TSC22D3, TSPO, TUBA1A, TUBA1B, TUBA1C, TUBB, TUBB2A, TUBB3, TUBB4B, TUBB6, TWIST2, TXN, TXNDC17, TXNIP, UAP1, UBC, UBD, UBE2N, UBL5, UFM1, UGDH, UGP2, UQCC2, UQCR10, UQCR11, UQCRFS1, UQCRQ, VCAM1, VCAN, VDAC1, VIM, WDR1, WLS, WWTR1, XBP1, YBX3, YIF1A, YIF1B, ZBTB20, ZEB2, ZFAND5, ZFP36L1, ZFP36L2, ZNF106, ZNF593, ZNRD2, ZYX

Column: 12943_2021_1419_MOESM16_ESM.xls-C2_TC-2-Unnamed_0; 12943_2021_1419_MOESM16_ESM.xls-C2_TC-2-Gene
Caption: the type-1-associated chemokines CXCL9 and CXCL10 in myeloid cells, fibroblasts and endothelial cells (Tables S14-S**15**)  Additional file 16: Table S15
Genes (648): ABHD14B, ACAA1, ACOT2, ADA, ADI1, AEBP1, AHI1, AICDA, AK3, AKR1A1, AKR1B1, ALOX5AP, ANAPC16, ANKRD44, ANP32A, ANP32B, ANXA11, AP1M1, AP1S1, APEX1, APOBEC3C, APOBEC3G, APP, ARF5, ARHGAP4, ARHGEF6, ARID5A, ARL2BP, ARL4A, ARL6IP4, ARL6IP5, ARPC1B, ASS1, ATF5, ATIC, ATP1B3, ATP5F1E, ATP5ME, ATP5MK, ATP6V0B, ATP6V0C, ATP6V0E1, ATXN1, AURKAIP1, AZIN1, B2M, BAIAP3, BATF, BAZ1A, BAZ1B, BIRC3, BNIP3L, BOLA3, BST2, BTG1, BUD23, BUD31, BZW2, C11orf98, C19orf53, C1GALT1, C1QBP, CADM1, CALM1, CALR, CAMK4, CARD16, CARHSP1, CASP4, CBR3, CCDC25, CCDC85B, CCDC90B, CCL18, CCM2, CCNB1IP1, CCND3, CCT6A, CD27, CD3D, CD3E, CD3G, CD40LG, CD47, CD48, CD53, CD79A, CD82, CD9, CDCA7, CDHR3, CDO1, CENPM, CENPU, CFDP1, CFLAR, CHCHD2, CHD7, CHLSN, CHMP4B, CHN1, CHRAC1, CHRNA6, CHST12, CIAO2B, CIB1, CINP, COA3, COCH, COMMD6, COMTD1, CORO1A, CORO1B, COX14, COX17, COX5A, COX5B, COX6A1, COX6B1, COX7A2, COX7C, CPM, CPNE2, CPSF6, CST7, CSTB, CTLA4, CTSB, CTSC, CTSL, CXCL10, CXCL13, CYBA, CYC1, CYRIB, DBNL, DDIT4, DDT, DECR1, DEK, DKC1, DLD, DNAJB6, DRAP1, DUSP4, DUT, DYNLL1, DYNLRB1, DYNLT1, EDF1, EEF1G, EIF1, EIF2AK1, EIF3E, EIF3F, EIF3H, EIF3L, EIF4A2, EIF4A3, EIF4G2, EIF4H, EIF5, EIF5A, EMB, EMC6, ENO1, EPHX2, ERAP2, ERH, EVL, EWSR1, EZH2, FAAP20, FAU, FGFR1, FKBP11, FKBP2, FKBP3, FKBP5, FNBP4, FNTA, FOXN2, FPGS, FTH1, FUS, FUT8, FXYD5, FYB1, GADD45GIP1, GAPDH, GATA3, GGCT, GIMAP4, GIMAP7, GINS2, GIT2, GNG2, GNG5, GNLY, GNPDA1, GPAA1, GPR155, GPR183, GRB2, GRK2, GRSF1, GSTA4, GTF2A2, GTF2I, GTF3A, GUK1, GYPC, H1-0, H1-10, H1-3, H1-4, H2AX, H2AZ2, H4C3, HACD1, HCST, HDAC1, HECTD1, HILPDA, HLA-A, HLA-B, HLA-C, HMGA1, HMGB1, HMGB3, HMGN1, HNRNPA0, HNRNPA1, HNRNPA2B1, HNRNPAB, HNRNPC, HNRNPK, HNRNPR, HNRNPU, HNRNPUL1, HPGDS, HRH2, HSP90AA1, HSPB1, HSPE1, HTATSF1, HVCN1, ICAM3, ICOS, ID3, IDH2, IER2, IFITM3, IGFBP4, IGFLR1, IL16, IL32, IL6R, IL7R, ILF2, IMPDH2, INSIG1, INTS10, IQGAP1, ISG20, ITGB1, ITM2A, ITM2B, ITM2C, JPT1, JTB, JUN, JUNB, KGD4, KHDRBS1, KIF22, KIF2A, KIR2DL1, KIR2DL3, KIR3DL2, KLHL42, KRT1, KRT10, KRT14, KRT16, KRT17, KRT6A, KRTCAP2, KRTDAP, KTN1, LAGE3, LAIR2, LAMTOR2, LAT, LCP2, LEF1, LGALS7B, LIMD2, LITAF, LMNB1, LMO4, LRPPRC, LRRFIP1, LRRFIP2, LRRN3, LY6D, LY6E, LY75, LYPLA1, MACROH2A1, MAF1, MAP1LC3B, MBP, MCM2, MCM3, MCM4, MCM5, MCM7, MDH1, MDH2, METTL26, MGST3, MICAL2, MICOS13, MIEN1, MIF, MIS18BP1, MPG, MRPL24, MRPL34, MRPL41, MRPL54, MRPL57, MRPS21, MRPS26, MRPS34, MRPS6, MT-ATP8, MT-CO1, MT-CO3, MT-ND1, MT-ND3, MT-ND4, MT2A, MTDH, MTHFD1, MTHFD2, MTLN, MX1, MYDGF, MZT1, MZT2A, MZT2B, NAA10, NAA38, NAP1L4, NAPRT, NASP, NBAS, NCBP2AS2, NCOR1, NDFIP1, NDFIP2, NDUFA11, NDUFA3, NDUFAF3, NDUFB7, NDUFC1, NDUFC2, NDUFS6, NDUFV2, NEMF, NFKBIA, NHP2, NIBAN1, NINJ1, NINJ2, NIPSNAP2, NME2, NOL7, NONO, NOP10, NOP53, NSD3, NT5C, NUCB2, NUCLEOLIN, NUDT21, NUTF2, ORMDL2, OSBPL8, OST4, P4HB, PABPC1, PAGE5, PAK2, PAM16, PARP1, PDCD1, PDCD5, PDIA3, PDIA4, PEX2, PFDN2, PFKL, PFN1, PGLS, PHPT1, PIK3IP1, PITHD1, PKIG, PKM, PLEK, PLP2, PMAIP1, PMPCB, PNN, PNRC1, POLD2, POLE3, PPFIBP1, PPIA, PPM1G, PPP1CC, PPP1R2, PPP4C, PRDX1, PRDX2, PRELID1, PRKAR1B, PRKDC, PRMT1, PSIP1, PSMA6, PSMB10, PSMB9, PSMC1, PSMD3, PSMD7, PSME1, PSME2, PTGER4, PTHLH, PTMA, PTP4A3, PTPN6, PUF60, PYCARD, PYURF, RAB2A, RAB4A, RABAC1, RABGAP1L, RABGGTB, RAD21, RALY, RANBP1, RANGAP1, RBBP6, RBM17, RBM25, RBM3, RBMS1, RBMX, RCSD1, RGS1, RHBDD2, RHEB, RHOC, RILPL2, RNASET2, RNF126, RNPS1, ROMO1, RPL12, RPL13, RPL13A, RPL27A, RPL28, RPL32, RPL34, RPL36A, RPL39, RPL7, RPLP0, RPLP1, RPLP2, RPN2, RPS12, RPS15, RPS17, RPS19, RPS2, RPS20, RPS26, RPS27L, RPS29, RSL1D1, RSRP1, RTKN2, S100A10, S100A11, S100A2, S100A6, S100A7, S100A8, S100A9, SARAF, SATB2, SCCPDH, SCG2, SDF2L1, SDHA, SDHAF3, SEC11C, SEC61B, SELENOH, SELENOK, SELENOS, SEPHS2, SEPTIN1, SEPTIN11, SEPTIN6, SEPTIN7, SEPTIN9, SERF2, SERP1, SERPINB4, SET, SF3B1, SF3B2, SF3B4, SFPQ, SGK1, SH2D2A, SH3BGRL3, SIGMAR1, SKAP1, SLAMF1, SLC25A39, SLC75A1, SMAP2, SMARCB1, SMARCC1, SMDT1, SNRPG, SNW1, SNX10, SNX6, SOX4, SPCS1, SPCS2, SPG7, SPINT2, SPN, SPNS1, SPOCK2, SQSTM1, SRGN, SRP9, SRPK2, SRRT, SRSF5, SSR4, SSRP1, ST7, STARD3NL, STAT3, STK17A, STK4, STMN1, SUMO3, SUPT16H, SYNGR2, TBCA, TCEA1, TCEAL4, TCF7, TFDP2, TFG, TFRC, TGFB1, THEM4, THRAP3, TIAM1, TKT, TLE5, TLK1, TMA7, TMED4, TMEM123, TMEM160, TMEM219, TMEM256, TMEM258, TMEM50A, TMSB4X, TMX1, TNFRSF18, TNFRSF25, TNFSF8, TNIP3, TPI1, TPM4, TRAP1, TRAPPC5, TRAT1, TRIO, TRIR, TRMT112, TRPT1, TSC22D1, TSC22D3, TSHZ2, TSPAN5, TSPO, TSTD1, TTC39C, TUBA1B, TUBA4A, TUBB, TYMP, UBA2, UBE2D2, UBE2I, UBE2N, UBE3A, UBL5, UHRF1, UQCC2, UQCR10, UQCR11, UQCRC2, UQCRFS1, UQCRQ, VCP, VDAC3, VRK1, WAS, XRCC6, YBX1, YIF1A, YWHAE, YY1, ZFP36L1, ZFP36L2, ZFR, ZNF292

Column: 12943_2021_1419_MOESM16_ESM.xls-C3_DC-1-Unnamed_0; 12943_2021_1419_MOESM16_ESM.xls-C3_DC-1-Gene
Caption: the type-1-associated chemokines CXCL9 and CXCL10 in myeloid cells, fibroblasts and endothelial cells (Tables S14-S**15**)  Additional file 16: Table S15
Genes (677): ACAA1, ACAP2, ACTB, ACTN1, ADGRE2, ADGRE5, ADSS2, AGTRAP, AHNAK, AIF1, ALDH2, ALDOA, ALOX15, ALOX5, ANAPC11, ANP32B, ANPEP, ANXA1, ANXA11, AP1B1, AP1S2, AP2A2, AP2S1, APBB1IP, APEX1, APOBEC3A, APRT, AREG, ARF5, ARHGDIA, ARL6IP4, ARLN, ARPC4, ASGR1, ATOX1, ATP13A3, ATP1B1, ATP5F1E, ATP5MC1, ATP5MC3, ATP5ME, ATP5MF, ATP5MJ, ATP5MK, ATP5PD, ATP5PF, ATP6AP1, ATP6AP2, ATP6V0B, ATP6V0E1, ATP6V1B2, ATP6V1F, ATP6V1G1, AURKAIP1, BATF, BAX, BCL2A1, BLOC1S1, BLVRA, BLVRB, BRI3, C11orf98, C1orf162, C1orf54, C5AR1, CAPNS1, CAT, CCDC124, CCDC85B, CCL17, CCL18, CCR1, CD14, CD163, CD164, CD1A, CD1B, CD1C, CD1E, CD209, CD300A, CD300C, CD36, CD37, CD44, CD53, CD59, CD74, CD83, CD93, CDK2AP2, CDKN1A, CEBPD, CENPX, CFL1, CHCHD5, CHCHD7, CHLSN, CHMP1B, CHMP2A, CIAO2B, CIB1, CIRBP, CLEC10A, CLEC4A, CLIC1, CLK1, CLTA, CLTC, CMIP, CNIH4, COA3, COA4, COLGALT1, COPS9, COTL1, COX14, COX17, COX5A, COX5B, COX6A1, COX6B1, COX7A2, COX7B, COX8A, COXFA4L3, CPVL, CREM, CRIP1, CRYBG1, CSF1R, CST3, CST7, CSTB, CTDNEP1, CTSA, CTSB, CTSC, CTSD, CTSH, CTSZ, CXCL10, CXCL13, CXCL14, CXCL2, CXCL3, CXCL9, CYBB, CYC1, CYCS, CYRIA, CYSTM1, CYTIP, DDAH2, DDIT4, DDT, DDX21, DECR1, DEK, DMXL2, DNAJA1, DNAJB1, DNAJB6, DNM2, DOK2, DPH3, DPM3, DSE, DUSP1, DUSP6, DUT, DYNLL1, DYNLRB1, DYNLT1, EDF1, EEF1A1, EEF1G, EEF2, EFHD2, EIF1, EIF1AX, EIF3E, EIF3F, EIF3H, EIF3L, EIF4EBP1, EIF5A, ELOB, ELOC, EMILIN2, EMP1, EMP3, ENO1, ENY2, EPB41L3, EREG, EVI2B, EVL, EWSR1, F13A1, FAM120A, FCER1A, FCER1G, FCGR2A, FCN1, FERMT3, FGL2, FGR, FKBP1A, FKBP2, FKBP5, FMNL1, FNBP4, FOS, FOSB, FOSL2, FPR1, FPR3, FSCN1, FTH1, FTL, FUOM, FUS, GADD45B, GADD45GIP1, GALK1, GAPDH, GBP1, GBP5, GCA, GGT5, GK, GLUL, GMFG, GNA15, GNAI2, GNAI3, GNAQ, GNB1, GNB2, GNG10, GNG5, GPAT3, GPSM3, GRB2, GRINA, GRK2, GRN, GSDMD, GSN, GSTO1, GTF2H5, GTF3A, GTF3C6, GUK1, GYG1, H2AJ, H3-3A, H4C3, HCAR2, HCFC1R1, HCST, HDAC3, HEXB, HIGD1A, HLA-A, HLA-DMA, HLA-DMB, HLA-DPA1, HLA-DPB1, HLA-DQA1, HLA-DQB1, HLA-DQB2, HLA-DRA, HLA-DRB1, HLA-DRB5, HM13, HMGN1, HNRNPA1, HRH2, HSBP1, HSP90AA1, HSP90B1, HSPA1A, HSPA1B, HSPA5, HSPA6, HSPB1, HSPE1, HSPH1, HVCN1, ICAM3, IDH1, IDH2, IER2, IER3, IER5, IFI27, IFI27L2, IFI30, IFITM2, IFITM3, IFNGR2, IL18, IL7R, IMPDH2, IQGAP1, IRF1, ISCU, ITGAM, ITGB2, ITM2B, ITSN2, IVNS1ABP, JAK2, JOSD2, JPT1, JUN, JUNB, JUND, KCTD12, KRT1, KRT10, KRT16, KRT17, KRT6A, KRTCAP2, KRTDAP, LAIR1, LAMP1, LAMTOR2, LAMTOR4, LAMTOR5, LAP3, LDHA, LDHB, LGALS1, LGALS2, LGALS3, LGALS9, LILRA5, LILRB1, LILRB2, LILRB3, LILRB4, LPCAT2, LRRC25, LRRFIP2, LSP1, LY6D, LY6E, LY96, LYZ, MAF, MAN2B1, MANF, MAP1LC3B, MAP3K13, MAP3K8, MAPK1, MBP, MCL1, MDH1, MEF2A, METRNL, MFSD12, MICOS10, MICOS13, MIEN1, MIF, MNDA, MOB1A, MPG, MPHOSPH6, MRC1, MRPL27, MRPL34, MRPL41, MRPL52, MRPL57, MRPS34, MRPS6, MS4A4A, MS4A6A, MS4A7, MT-ATP6, MT-ATP8, MT-CO2, MT-CO3, MT-ND2, MT-ND3, MT-ND4, MT-ND4L, MT1E, MT1F, MT1X, MT2A, MTDH, MTHFD2, MTLN, MTSS1, MXD1, MYDGF, MYL12A, MYL6, MYO1G, NAA38, NAAA, NACA, NAMPT, NAP1L1, NDFIP1, NDRG2, NDUFA1, NDUFA11, NDUFA13, NDUFA3, NDUFA6, NDUFAF3, NDUFB10, NDUFB11, NDUFB2, NDUFB7, NDUFS5, NDUFS6, NDUFS7, NEDD8, NFKBIA, NIBAN2, NINJ1, NME1, NOL7, NOP10, NOP53, NPM1, NR4A1, NRG1, NT5C, NUB1, NUDT16, OAZ1, ORMDL2, OST4, OTULINL, PABPC1, PCBP1, PDIA3, PDIA4, PDXK, PEBP1, PER1, PFDN2, PFN1, PGD, PGLS, PHLDA2, PHPT1, PKIB, PLD4, PLEK, PLSCR1, PLTP, PNISR, PNN, PNRC1, POLE4, POLR2L, POMP, PPM1G, PPP1CB, PPP1CC, PPP1R18, PRCP, PRKAR1A, PRR13, PSENEN, PSMA7, PSMB3, PSMD9, PSTPIP2, PTEN, PYURF, QKI, RAB10, RAB1A, RAB4A, RABAC1, RAC1, RAD23A, RALY, RANBP1, RAP1A, RASA4, RBMS1, RBX1, RCSD1, REEP5, RGL1, RGS2, RHOG, RNASE1, RNASE6, RNASET2, RNF130, RNF181, ROMO1, RPL10A, RPL13, RPL13A, RPL14, RPL15, RPL17, RPL18, RPL18A, RPL21, RPL22L1, RPL23, RPL23A, RPL24, RPL26, RPL27A, RPL29, RPL3, RPL30, RPL37, RPL37A, RPL39, RPL4, RPL5, RPL6, RPL7A, RPL9, RPLP0, RPS14, RPS18, RPS2, RPS20, RPS23, RPS25, RPS27, RPS27L, RPS29, RPS3, RPS3A, RPS4X, RPS6, RPSA, S100A10, S100A11, S100A12, S100A4, S100A6, S100A7, S100A8, S100A9, SAMSN1, SARAF, SAT1, SCAND1, SDCBP, SEC61B, SEC61G, SELENOK, SELENOW, SERF2, SERP1, SERPINA1, SERPINB1, SERPINB4, SERPINB9, SERPING1, SFT2D1, SGPL1, SH3BGRL, SH3BGRL3, SLA, SLC11A1, SLC16A3, SLC25A6, SLC27A3, SLC39A8, SLC66A3, SLCO2B1, SLIRP, SMAP2, SMARCB1, SNRPB2, SNRPG, SNX10, SNX2, SOCS3, SOD2, SPCS3, SPI1, SQSTM1, SRA1, SRGN, SRSF3, SRSF5, SSNA1, STAB1, STAT1, STMN1, STMP1, STOM, SUB1, SYNGR2, TAF15, TAGLN2, TALDO1, TAPBP, TBCA, TCIRG1, TCP1, TGFBI, THBD, THBS1, TIMM13, TIMM8B, TIMP1, TMA7, TMBIM6, TMEM141, TMEM14C, TMEM160, TMEM167A, TMEM176A, TMEM176B, TMEM256, TMSB10, TMSB4X, TNFRSF1A, TNFSF10, TOMM5, TPI1, TPP1, TRAPPC2L, TRAPPC5, TRIR, TSC22D3, TSPO, TUBA1A, TUBA1B, TUBB4B, TVP23A, TXN, TXNDC17, TXNIP, TYMP, TYROBP, UBE2E2, UBL5, UCP2, UNC119, UPP1, UQCC2, UQCC5, UQCR10, UQCR11, UQCRFS1, UQCRQ, UVRAG, VAMP5, VAMP8, VCAN, VMA21, VPS35, WIPF1, YBX3, YWHAG, YWHAH, YWHAZ, ZFP36L2, ZNF331, ZNF593, ZNHIT1, ZYX

Column: 12943_2021_1419_MOESM16_ESM.xls-C4_TC-3-Unnamed_0; 12943_2021_1419_MOESM16_ESM.xls-C4_TC-3-Gene
Caption: the type-1-associated chemokines CXCL9 and CXCL10 in myeloid cells, fibroblasts and endothelial cells (Tables S14-S**15**)  Additional file 16: Table S15
Genes (687): ABHD14B, ACAP2, ACOT2, ACTN1, ACTR3, ACYP1, ADA, ADI1, AEBP1, AHI1, AICDA, AKR1B1, ALDOA, ALOX5AP, ANAPC11, ANKRD44, ANP32B, ANXA1, ANXA11, AP1M1, AP1S1, APEX1, APOBEC3C, APOBEC3G, APP, AQP3, ARF5, ARID4A, ARID5A, ARID5B, ARL4A, ARL6IP4, ARL6IP6, ARPC1B, ASPM, ASS1, ATF5, ATOX1, ATP1A1, ATP1B3, ATP5F1E, ATP5ME, ATP5MK, ATP5PF, ATP6AP1, ATP6V0B, ATP6V0C, AURKAIP1, AZIN1, B2M, BAIAP3, BATF, BAZ1A, BCLAF1, BFAR, BIRC3, BNIP3L, BOLA3, BTG1, BUD23, BZW2, C12orf57, C1GALT1, C1QBP, CADM1, CALM1, CALR, CAMK4, CARD16, CBR3, CCDC34, CCDC85B, CCL18, CCM2, CCNK, CD37, CD3G, CD40LG, CD47, CD53, CD79A, CD82, CD9, CDCA7, CDHR3, CDK1, CDK2AP2, CDKN1A, CDKN2D, CDO1, CENPA, CENPM, CENPU, CENPW, CHLSN, CHRAC1, CHRNA6, CHTF8, CIAO2B, CIAPIN1, CIB1, CISD2, CISH, CITED2, CLU, CNBP, COCH, COMMD6, COMTD1, COPS9, CORO1A, CORO1B, COX14, COX17, COX5A, COX6A1, COX6B1, COX7A2, COX8A, CPM, CPNE2, CPSF6, CRIP1, CRYBG1, CST7, CSTB, CTLA4, CTSB, CTSC, CTSL, CXCL10, CXCL13, CXCL14, CYB5A, CYBA, CYC1, CYLD, CYRIB, DDIT4, DDT, DECR1, DEK, DLD, DNAJB6, DNAJC2, DOK2, DPP7, DUSP2, DUT, DYNLL1, DYNLRB1, DYNLT1, EAPP, EDF1, EEF1G, EIF1, EIF2AK1, EIF3E, EIF3F, EIF3H, EIF3L, EIF4A3, EIF4H, EIF5, EIF5A, ELOVL1, EMC6, EPHX2, ETHE1, EVL, EWSR1, EZH2, FAAP20, FAM177A1, FAU, FGFR1, FKBP11, FKBP5, FNBP4, FNTA, FOXN3, FPGS, FTH1, FUS, FXYD5, FYB1, GADD45B, GADD45GIP1, GALNT2, GATA3, GIMAP4, GIMAP7, GINS2, GIT2, GLUL, GNG5, GNLY, GNPTG, GPAA1, GPR174, GRB2, GRSF1, GTF2H5, GTF2I, GTF3A, GUK1, GUSB, H1-0, H1-1, H1-10, H1-3, H1-4, H1-5, H2AC20, H2AX, H2AZ1, H2AZ2, H4C3, HACD1, HCFC1R1, HCST, HDAC3, HIGD2A, HILPDA, HLA-DQB1, HLA-E, HMG20B, HMGA1, HMGB2, HMGN1, HMGN2, HNRNPAB, HNRNPK, HNRNPR, HOOK3, HPGDS, HSP90AA1, HSP90AB1, HSPB1, HTATSF1, HVCN1, ICAM3, ICOS, ID3, IDH2, IDS, IER2, IER3IP1, IFITM3, IFRD2, IFT25, IGFBP4, IKBIP, IKZF1, IL27RA, IL2RA, IL32, IL6R, IL7R, IL9R, ILF2, ILF3, IMPDH2, INSIG1, IQGAP1, ISG20, ITGB1, ITM2A, ITM2B, ITM2C, JTB, JUN, JUNB, KAT6B, KAT8, KGD4, KHDRBS1, KIF14, KIF22, KIFC1, KIR2DL1, KIR2DL3, KIR3DL2, KLF6, KLHDC3, KLHL42, KRAS, KRT1, KRT10, KRT14, KRT16, KRT17, KRT6A, KRT7, KRTCAP2, KRTDAP, LAGE3, LAMTOR2, LAT, LEF1, LGALS1, LGALS3, LIMD2, LMF2, LMO4, LRPPRC, LRRFIP1, LRRFIP2, LRRN3, LSM7, LSP1, LY6D, LY6E, LYPLA1, MACROH2A1, MAD1L1, MAF1, MAP1LC3B, MARCKSL1, MBP, MCM4, MCM5, MCM7, MCUB, MDH2, ME2, METTL26, METTL9, MGST3, MICOS13, MIF, MIS18BP1, MPC2, MPG, MRPL34, MRPL41, MRPL51, MRPL57, MRPS15, MRPS16, MRPS21, MRPS34, MRPS6, MT-ATP8, MT-CO3, MT-ND1, MT-ND3, MT2A, MTA2, MTDH, MTHFD1, MTHFD2, MTLN, MTMR14, MTPN, MX1, MXD3, MYCBP, MYDGF, MYL12A, MYL6, MZT1, MZT2A, NAA38, NAAA, NAP1L4, NAPRT, NASP, NBAS, NCBP2AS2, NCOR1, NDFIP1, NDFIP2, NDUFA1, NDUFA11, NDUFA2, NDUFA3, NDUFAF3, NDUFB11, NDUFB3, NDUFB4, NDUFB7, NDUFC1, NDUFC2, NDUFS6, NDUFS8, NDUFV2, NFATC3, NFKBIA, NHP2, NIBAN1, NINJ1, NINJ2, NIPSNAP2, NME2, NME3, NOB1, NOL7, NOP10, NRROS, NSD3, NSMCE1, NT5C, NUCLEOLIN, NUDT4, ORMDL2, OSBPL8, OSGEP, OST4, OXA1L, P4HB, PABPC1, PAGE5, PAK2, PAPOLA, PARN, PARP1, PASK, PCM1, PDCD5, PDE3B, PDIA3, PDIA4, PDIA6, PET100, PEX2, PFDN2, PFDN4, PFKL, PFN1, PGLS, PHLDA2, PHPT1, PIK3IP1, PIN1, PITHD1, PKIG, PKM, PLEK, PLP2, PMPCB, PNN, PNPLA2, PNRC1, POLD2, POLDIP2, POLR1F, POMP, POMZP3, PPFIBP1, PPIB, PPM1G, PPP1CC, PPP1R2, PPP3CC, PPP4C, PRC1, PRDX1, PRELID1, PRKAR1B, PRKDC, PRMT1, PRMT5, PRR5, PRRC2C, PSMA6, PSMB10, PSMB4, PSMB9, PSMC1, PSMD3, PSMD7, PSME1, PSME2, PTHLH, PTP4A3, PTPN6, PTS, PTTG1, PUDP, PUF60, PYURF, R3HCC1, RAB11FIP1, RAB2A, RAB4A, RABAC1, RALY, RANBP1, RBBP6, RBFA, RBL2, RBM17, RBM25, RBMS1, RBX1, RCSD1, REEP5, RFC2, RGS1, RHOG, RILPL2, RNASEH2C, RNASET2, RNF126, RNF149, RNPS1, ROMO1, RPA1, RPL12, RPL13, RPL13A, RPL27A, RPL28, RPL36A, RPL39, RPL7, RPLP0, RPLP1, RPLP2, RPS15, RPS17, RPS19, RPS2, RPS20, RPS21, RPS26, RPS27L, RPS28, RPS29, RRM2, RSL1D1, S100A10, S100A11, S100A4, S100A6, S100A7, S100A8, S100A9, SAMD9, SARAF, SATB2, SCCPDH, SCG2, SDF2L1, SDHAF3, SEC11C, SEC61B, SELENOK, SELENOS, SEPHS2, SEPTIN1, SEPTIN6, SEPTIN7, SEPTIN9, SERF2, SERP1, SERPINB4, SF3B1, SF3B2, SF3B4, SFPQ, SH2D2A, SH3BGRL3, SIGMAR1, SKAP1, SLAMF1, SLC25A39, SLX9, SMAP2, SMARCB1, SMARCC1, SNRPF, SNRPG, SNW1, SNX10, SOX4, SPCS1, SPG7, SPIDR, SPINT2, SPNS1, SPOCK2, SQSTM1, SRGN, SRPK2, SRRM2, SRRT, SRSF5, SSNA1, SSR3, SSRP1, ST7, STARD3NL, STAU2, STK17A, STMN1, SUMO3, SUPT16H, SYNCRIP, SYNGR2, SYTL3, TBCA, TCEA1, TCF7, TERF2IP, TESPA1, TFG, TGFB1, TGS1, THEM4, THRAP3, TIMM10, TIMP1, TK1, TLE5, TMA7, TMBIM4, TMED4, TMEM14A, TMEM160, TMEM167A, TMEM183A, TMEM219, TMEM256, TMEM258, TMEM50A, TMEM59, TMSB10, TMX1, TNFRSF18, TNFRSF25, TNFSF8, TNIP3, TOMM5, TOP2A, TOPBP1, TOX, TPO, TRAP1, TRAPPC5, TRAT1, TRIO, TRIR, TSC22D1, TSC22D3, TSHZ2, TSPO, TSTD1, TTC3, TUBA1B, TUBA4A, TUBB4B, TXN, TXNDC17, UBA2, UBC, UBE2A, UBE2C, UBE2D2, UBE2I, UBE2J2, UBE2N, UBE2T, UBL5, UQCC2, UQCR10, UQCR11, UQCRC2, UQCRFS1, UQCRQ, UTP4, UXT, VIM, VOPP1, VPS29, VRK1, WAS, YBX1, YWHAH, YWHAQ, YY1, ZC3HAV1, ZDHHC12, ZFP36L1, ZFR, ZNF503

Column: 12943_2021_1419_MOESM16_ESM.xls-C5_TC-4-Unnamed_0; 12943_2021_1419_MOESM16_ESM.xls-C5_TC-4-Gene
Caption: the type-1-associated chemokines CXCL9 and CXCL10 in myeloid cells, fibroblasts and endothelial cells (Tables S14-S**15**)  Additional file 16: Table S15
Genes (181): ACTB, ALOX5AP, ANP32B, ANP32E, ANXA11, ARF5, ARPC5L, ATF5, ATP5F1E, ATP5MK, ATP6V0C, BHLHE40, CAV1, CCDC85B, CCL18, CCL5, CD7, CD8B, CIB1, COX17, COX5A, COX6A1, CRIP1, CRTAM, CST3, CST7, CXCL14, CYBA, DDIT4, DDT, DUSP2, DYNLL1, EEF1A1, EEF1G, EIF3F, EIF5, EIF5A, EMP3, EPHX2, FAU, FKBP5, FTH1, FUS, FYB1, GADD45GIP1, GIMAP1, GNLY, GOLGA4, GPR171, GPX4, GTF3A, GUK1, GZMB, GZMH, GZMM, HACD1, HCST, HMGN1, HSP90AB1, HSPA1A, ID3, IDH2, IFITM1, IFITM2, IL32, IL7R, ISG20, ITM2A, ITM2B, JTB, JUN, JUNB, KRT1, KRT10, KRT14, KRT16, KRT17, KRT6A, KRTCAP2, LAGE3, LGALS3, LIME1, LRRFIP1, MACROH2A1, MAL, MAP1LC3B, MAP3K8, MIF, MPG, MRPL41, MRPS34, MT-ATP6, MT-ND1, MT-ND3, MT-ND5, MT1E, MT1F, MT1X, MT2A, MTDH, MYDGF, MYL12A, MYL6, NDFIP1, NFKBIA, NKG7, NR4A2, NT5C, NUCLEOLIN, OAZ1, OST4, P4HB, PABPC1, PDIA3, PFN1, PGLS, PIK3IP1, PKM, PLAAT4, PLEK, PNRC1, POLR2L, PPM1G, PPP1CC, PPP1R18, PRDX1, PTPRCAP, PYURF, RABAC1, RANBP1, RBM3, RCSD1, REL, RNASET2, RPL13A, RPL27A, RPL28, RPL39, RPL7, RPS15, RPS19, RPS2, RPS20, RPS26, RPS28, RPS29, S100A10, S100A11, S100A6, S100A8, S100A9, SEC61B, SERF2, SH2D2A, SH3BGRL3, SLC2A3, SPINT2, SPNS1, SQSTM1, SRSF5, SUB1, TMA7, TMSB10, TNFRSF18, TNFRSF9, TRIR, TSC22D3, TUBA1B, TUBB, TXN, TYROBP, UBC, UBL5, UQCR11, UQCRFS1, XBP1, XCL1, XCL2, ZFP36, ZFP36L1, ZFP36L2

Column: 12943_2021_1419_MOESM16_ESM.xls-C6_TC-5-Unnamed_0; 12943_2021_1419_MOESM16_ESM.xls-C6_TC-5-Gene
Caption: the type-1-associated chemokines CXCL9 and CXCL10 in myeloid cells, fibroblasts and endothelial cells (Tables S14-S**15**)  Additional file 16: Table S15
Genes (128): ACTB, ACTR3, ADAM8, ALOX5AP, ANP32B, ANXA11, APRT, ARF5, ATP5F1E, ATP5MC3, BATF, CCDC85B, CCL18, CD247, CD7, CDK2AP2, CIB1, COPS9, COX17, COX5A, COX6A1, COX7B, CRIP1, CST7, CSTB, CXCL13, DDT, DUSP2, DYNLL1, EDF1, EEF1A1, EMP3, FAU, FKBP5, FTH1, GNLY, GRB2, GUK1, HMGN1, HSPA1A, IFITM1, IFITM2, IL32, IL7R, ISG20, ITM2B, JUNB, KRT16, KRT6A, LDHA, LGALS1, LY6D, MAP1LC3B, MBP, MICOS13, MIF, MIIP, MRPL41, MT-ATP6, MT-ND3, MT1E, MT2A, MYL6, NBAS, NCOR1, NDUFA11, NDUFA3, NDUFAF3, NDUFB11, NDUFB7, NEDD8, NHP2, NOP10, OST4, PABPC1, PCBP1, PDIA3, PFN1, PGLS, PHLDA2, PHPT1, PNKD, PNRC1, POLR2L, PYURF, RABAC1, RANBP1, RCSD1, REL, RPL13, RPL13A, RPL27A, RPS15, RPS2, RPS20, RPS27L, RPS29, S100A10, S100A11, S100A4, S100A6, S100A8, S100A9, SEC61B, SERF2, SH3BGRL3, SLC2A3, SSR4, TAGLN2, TIMP1, TMA7, TMEM256, TMEM258, TMSB10, TNFAIP3, TNFRSF4, TSC22D3, TSPO, TXN, TXNDC17, UBC, UBL5, UQCR10, UQCR11, UQCRFS1, ZFP36, ZFP36L1, ZFP36L2

Column: 12943_2021_1419_MOESM16_ESM.xls-C7_TC-6-Unnamed_0; 12943_2021_1419_MOESM16_ESM.xls-C7_TC-6-Gene
Caption: the type-1-associated chemokines CXCL9 and CXCL10 in myeloid cells, fibroblasts and endothelial cells (Tables S14-S**15**)  Additional file 16: Table S15
Genes (60): ANP32B, ATF5, CCDC85B, CD74, COX5A, CXCL10, CXCL13, EEF1A1, EZH2, FTH1, GNLY, GPX3, HACD1, HMGN1, HSPA1B, IFITM2, ITM2A, ITM2B, JUNB, KRT16, KRT6A, LGALS1, LIMD2, MGST1, MGST3, MT-CO1, MT-CO3, MT1A, MT1E, MT1M, MT1X, MT2A, MTDH, NT5C, PFN1, PLA2G2A, PTX3, RPL13, RPL27A, RPL30, RPS15A, RPS2, RPS20, RPS23, RPS29, S100A10, S100A11, S100A2, S100A6, SATB2, SH3BGRL3, SPINT2, SPNS1, STEAP1, STEAP4, THBS1, TMEM160, TNC, TRAT1, TSC22D3
